Paper: PMC373448
Gene lists read by software from the paper's tables and supplementary files (Rummagene). Names were converted to human gene symbols, whatever the organism studied; row order is not kept.

Column: 1471-2172-5-3.nxml--Gene_name
Caption: Primer sequences and detailed PCR conditions used to generate standard recombinant DNAIL1aIL1bIL1RAIL1R1IL1R2IL6IL6RTNFaTNFR2SOCS3
Genes (6): IL1R1, IL1R2, IL6, SOCS3, TNFRSF1B, IL6R
